Gene lists read by software from the paper's tables and supplementary files (Rummagene). Names were converted to human gene symbols, whatever the organism studied; row order is not kept.

Genes (19): CCL2, CD28, CD40, CD40LG, CD86, CTLA4, CXCL10, GUSB, HPRT1, IFNG, IL10, IL13, IL17A, IL2, IL22, IL2RA, IL4, ITGAM, RPL15
Column: pone.0278853.s003.xlsx-Design_Details-PlexSet_Design_Details; pone.0278853.s003.xlsx-Ovi_pneu_ProbeA_plate1-Gene_name; pone.0278853.s003.xlsx-Ovi_pneu_ProbeB_plate1-Gene_name
Caption: A titration was performed using sheep-specific ProbeSets (**S1 Data**)  Nanostring probe sets sequences.(XLSX)  Click here for additional data file

Genes (21): CD28, CD40, CD40LG, CD86, CTLA4, CXCL10, GUSB, HPRT1, IFNG, IL10, IL13, IL17A, IL2, IL22, IL2RA, IL4, ITGAM, PRDM1, RPL15, TGFB1, TNF
Column: pone.0278853.s003.xlsx-Design_Details-Unnamed_8; pone.0278853.s003.xlsx-Isoform_Coverage-Unnamed_2
Caption: A titration was performed using sheep-specific ProbeSets (**S1 Data**)  Nanostring probe sets sequences.(XLSX)  Click here for additional data file

Paper: PMC9851559
